Source: Rummagene, which extracts columns of genes from supplementary tables. Genes are given as human symbols even where the study used another organism, and not in the table's order.

Genes (354): HOXB2, TWIST2, PTHLH, PPM1K, CACNA1C, RBM12B, SLC22A5, EPHA5, ABRACL, VAV2, TWIST1, FOXF1, RPL36AL, SMAGP, CKAP2L, S100A6, TEAD1, NR2F1, GPC6, ACTG1, PCDH7, CDKN2A, UNC5C, NTM, KLF11, TMSB4X, RNF217, CORO2B, NID2, LIN9, LRIF1, SLC24A3, DHCR24, FST, INKA2, DHRS12, RPS27L, COL1A1, PTGER2, NALF1, TBX2, SLC12A2, MN1, MAP3K20, CD68, SNTB1, TPGS1, THNSL2, INHBE, SLFN11, SEMA4C, PELI2, TMEM171, SLC2A1, TNFRSF10A, WDR90, FSCN1, PCDH10, PEMT, HRAS, OXTR, LAYN, FLNC, NOTCH1, IRS2, CHCHD1, TRHDE, DPP4, PMP22, WT1, IRS1, DNAJB1, FBN2, GAS6, SGK1, USP53, CYB5R2, TPM2, CAVIN3, PRDM8, MAP3K9, TPBG, ZFHX4, FGF5, ABCC4, PAQR9, TMEM220, CDK2AP2, BCL10, LOXL1, LIN7B, APBA1, EPS8L1, SYT5, SNAI2, EPHA4, KCNS3, FTH1, SERTAD3, SLC26A6, SSTR1, PTGIS, FERMT2, MSC, COL6A2, HHEX, PPP1R35, FXYD5, RBMS3, WNT5A, HS3ST3A1, B4GALT6, DSC3, GAS1, HLX, CMTM3, MT1E, MASP1, PNPLA7, RAMP2, STPG3, IGF2BP1, MYO1B, ADAMTSL4, NAPA, HSPB6, ADAMTSL1, TRIM62, SEPHS2, IQUB, HSPA8, KLF6, ZNF841, RUNX1T1, S100A4, RGL4, GPR88, CTSC, QPCT, OXCT2, MEIS2, CHAC1, TAGLN2, HLA-B, CCDC57, ZNF302, BSN, PTK7, INHBA, ZNF503, ITGA3, PXDC1, EBF1, NYAP1, NAB1, TRAPPC1, LTBP2, KCND2, TEAD3, ST3GAL5, FZD1, HTRA1, OPCML, IFITM3, CD248, HLA-C, LOC728392, MRC2, FAM90A1, C6orf132, RRP12, MRPL17, MT1M, SPRY2, FRMD6, MAP3K6, CDH4, COL5A1, AP1G2, SLC4A11, ZFHX3, CFL2, SETBP1, NR2F2, ADAMTS5, HAND2, THY1, ADGRA3, FZD8, CHST2, COL1A2, SOCS2, ZYX, TRIM6, CYP1B1, TBX5, IL11, TNIK, DPYSL3, TGFB1I1, DACT3, DPF3, IRF2BPL, CAPRIN2, KCNE4, EMX2, ISL1, PPP1R14B, ZNF582, TTC23L, PLEKHA4, SHISA3, CDH2, INTS6L, CNIH3, FOXO1, SHC3, GATA6, FOXC2, HCFC1, PTP4A1, CYP2D6, MICA, VLDLR, ACTN1, SIX5, IL15, RPS7, NAPRT, TMEM11, SESN3, MAPK6, HOXA4, MMP16, SPDYE1, MAP6, PNMA1, LMAN1, ENOX1, TDRKH, DUS3L, MAGI3, NTF3, LRRK2, RGS17, NQO1, POLD4, TSKU, HOXB6, KHDC1, IKZF2, RRAS, ADAMTS3, PRSS12, CCBE1, SCN8A, PLEKHN1, TRIM52, ABHD16B, ADAMTS1, POU2F2, FOXJ2, FLNA, ZNF793, MALL, GUCY1A2, YAP1, NUPR1, ZEB2, TIMP2, LINGO2, DSP, ZC3H12A, CAMKK1, RAB3IP, TOX, TCF21, ROR1, BMP4, MEIS1, PHLDA1, CPNE8, FLRT2, TSPAN5, TBX18, TES, STMN3, GNG5, ZNF528, NFKBIA, CDC42EP3, ESYT1, COL18A1, VEGFC, CEBPB, PLEKHG4, F2RL1, GLI3, NXNL2, FMN2, PDZRN3, IGF2BP3, PRDM6, FNDC10, DEPDC1, LRFN5, TCEAL4, CBS, FOXD2, FAM111B, FLI1, FZD7, ADAM12, MICAL2, PRKCQ, IFITM2, HOXB5, ARHGAP10, APCDD1L, KCTD12, HOXA2, HOMER3, H1-2, ST3GAL6, ELOVL2, SEMA3B, MEDAG, ABL1, ZNF703, FZD2, HOXA3, ADAMTS19, JUND, CDH6, SLC22A4, SLC38A1, IL6, POSTN, FIBIN, HS3ST3B1, ATP8B1, HAS2, HTR1B, ZNF667, AJUBA, FN1, DCN, CELSR1, MLPH, EFNA5, CDKN2B, SGIP1, RPL6, S1PR1
Column: 13073_2016_285_MOESM13_ESM.xlsx-coding-Supplemental_Table_S12_Expression_profile_of_co-expressed_divergently_paired_protein-coding_genes_and_lncRNAs_across_43_human_tissues_and_cell-types

Genes (2352): UEVLD, TAF1A, ANKRD10, FZD8, RNF139, CD63, ZNF234, SNAI3, ABHD17C, ATL3, GNAS, CAMTA2, METRN, PPDPF, ZNF579, ASAP2, KMT2E, HTRA1, RND3, POU2F2, DPF3, LIN7B, CC2D1B, ABL1, SRXN1, PHLDB1, RAC3, RABL2A, TMEM9B, ZNF841, TRAM2, TPM4, BHLHE40, SNF8, GPAA1, ARID4A, TFPI, LRFN5, HOXA4, ITPRID2, SUSD6, PLK4, PTGES3, PIP4K2B, MN1, FAM90A1, ZNF8, CD81, SMPD1, LOXL1, PARK7, PRDM2, EXOSC4, TCEAL4, BTBD9, CDC5L, DDX19A, KDELR2, RELA, CDC50A, HCFC1, H2AJ, MACROD1, FGF1, MATCAP1, CD200, ERBIN, ETF1, CCDC90B, ITFG2, TP53RK, DHX36, CCDC43, CKAP2L, PUS1, FGF5, MMAA, FAM111A, ZNF292, NRF1, USP38, DNAJC3, SLC22A5, KHDRBS1, RPL37, CHMP2A, CD68, PPM1M, KLF6, ZDHHC2, CLIP2, ACTG1, PCDH9, STX3, GABBR1, CTBP2, COXFA4L2, DYNC1LI1, CNPY2, PPP1R35, SNX13, LRRFIP1, SRRM2, KIFC1, YTHDF1, KLF13, ZNF445, MAN1A2, TASOR2, PLEKHO2, THAP1, RESF1, SCIMP, ADH4, PCNX1, FKBP14, DRAP1, TPM2, BOLA3, DOCK9, YTHDF3, WARS2, HDAC2, ZNF141, ADPGK, SLC15A4, ARHGAP21, SSTR1, DNAJB1, MEF2A, SAMM50, RNH1, PNPO, BSG, ZFHX3, MOB1B, RPL39, RAB11FIP2, UQCRC2, SIAH2, SLC25A5, BLM, FUT4, UPP1, ZSWIM4, PERP, PRRC2A, PTPN23, PPP3CB, ZNHIT6, METRNL, FASTK, PEMT, ELOVL6, ENTREP3, BNIP3L, ACTR2, LYPLA2, CD44, N4BP1, AKAP1, CCM2, TLNRD1, HOXB6, DGAT1, SLC28A2, JDP2, MTHFD2, NCAPH, GNAL, ZC3H7A, RCOR3, MRC2, MRFAP1, TNFAIP3, SNX30, MAP3K10, ZNF622, ADNP, CCZ1B, PPP4R3B, RMP64, PTGER4, PRPF38B, BIRC6, ZNF496, GSK3B, ZC3H12A, MYLK, PCGF1, ZNF124, B3GALNT1, PARVA, TPP2, LATS2, FOXD2, SMCHD1, GMEB2, MARK3, ELOB, NRP1, ULBP1, SMARCA5, PRKAR2A, HLA-F, TRPA1, WSB2, MINDY3, ACTB, CDC73, RNF145, BRPF3, ZNF225, GDI2, TMEM223, PDGFA, U2AF2, ZNF674, AHR, IER5, THAP7, TRNP1, CSGALNACT2, GGH, SNX24, LYVE1, RPS21, ZNF614, SLMAP, ZDHHC1, IER3, MSC, WDR5, SLC38A10, RNF11, TMEM161B, PIEZO2, TRIM52, RBBP8, ELOVL1, NCKAP1, TOX, CCNF, DNAJB14, ARHGDIA, XXYLT1, SMG1, SLC50A1, HK2, RGMB, CAPN1, HS3ST3A1, DNAJC9, RBM15B, PRSS12, HSPA8, SMURF1, RPS14, TNFRSF10B, SOCS6, NUDT16L1, DELE1, SPTBN1, NT5E, NECTIN3, RASA3, PMP22, CALM2, SAMD4A, ANXA2R, AGA, LRIG2, EIF4G2, PHIP, NEDD4, PHLDA1, WWTR1, MAGI3, ARFGAP3, MINDY2, NBR1, SH3PXD2B, SGIP1, ALG8, HAS2, KCNC4, UTY, RRP12, NFIL3, EML1, ZNF426, CNIH3, OVCA2, TNFRSF10D, AP4E1, VSNL1, PAQR8, CMTM3, CACYBP, PRDX1, P4HB, OMA1, ZNF155, NARF, CNNM2, CEP15, BACH1, WDR89, FBXL20, RGL4, TAGLN2, SAP30, EMSY, PARP2, CD248, HIF1A, NUAK1, TUSC1, FKBP4, PKN2, GORAB, VDAC1, DDX41, MT2A, ZSWIM8, GRPEL1, KCNE4, TPGS1, MSL1, USP36, KPTN, STAC3, TRIM4, TCF21, IVNS1ABP, EREG, LENG8, NTM, WDR5B, NNT, ADAM10, TAOK1, LIN7C, SRPK1, CCDC85C, MMADHC, SLC25A28, DENND5B, PHETA2, C1QBP, RTF1, CCDC174, TRAPPC8, AGPS, LRRK2, PSMF1, CHMP4B, GOT1, TAF4, NQO2, DHDDS, NALF1, FLNA, TNPO1, FZD1, TRIR, MYO1E, PTPRK, PUM3, BAZ1A, DUS3L, TNKS, IPO13, FLCN, ZNF76, CYREN, PURB, KCTD3, TEAD4, ITGB8, HDHD5, DYNC1I2, EED, UBE2Z, APPBP2, DUT, ABLIM2, ITGA3, HNRNPR, MRFAP1L1, KLF11, YBX1, SLAIN2, MTG2, ADAM19, ATP5MC1, PPIF, OXA1L, COX10, PPFIA1, JAK2, DUSP10, RPL26, USF1, EIF2B2, OSMR, FUCA2, MCRS1, TNFRSF17, ADSL, NUDT16, SLC2A1, ANTKMT, EDIL3, LIMS1, ZMAT3, GABPB1, COL12A1, SPAG4, CHAC1, LIMA1, KPNA3, SSR3, DIP2A, MYO5A, CDC42EP3, AGRP, RFX3, FER, SPRY4, POLD4, ZNF747, C11orf24, BMS1, AFAP1, CRTC3, MEIS2, S100A16, LEMD2, PPP1R2, SEC24B, TMEM18, CDC42BPA, ZMPSTE24, RUNX1T1, RABL6, H3-3A, ZBTB11, RAB4A, NINJ2, HDAC5, NEMP2, NANP, CAMSAP1, IRF2, VAV2, GMNC, CENPH, SLC10A7, CEP68, LIPE, ZMIZ1, BLOC1S6, TMEM268, SP2, ARHGAP6, SFPQ, PCCA, MSANTD2, UBE2N, PITPNM1, DBNL, RTL8A, ARHGEF17, ZNF546, TEP1, GPRC5D, EFCAB6, FOXF1, MPV17, CFL2, NUP54, GSDMD, TMEM168, CYP2U1, ECHDC1, SRP9, TCAF1, PGAM5, UNC5C, UVSSA, MEMO1, PFN1, SMAGP, KDM2B, TOP2B, CETN3, TTL, HGSNAT, ADH6, PARP10, LIMK2, ARL8A, UPRT, COX20, TES, USP46, FAM221A, FYN, UFM1, AGBL2, LACTB, MPRIP, RPL34, CTDSP1, SPG7, PSME3, PLEKHN1, PLRG1, BTN3A3, RBP1, RAET1E, MTCH1, ERCC3, ST3GAL5, TXN2, MAPK6, HERPUD2, SPEN, ENDOD1, SLK, TCEAL3, DDX59, CHKB, TSC22D1, HEATR6, PVR, FRMD5, ZNF165, TSC22D2, SLC35B3, SRP14, SERINC5, MDM2, BPTF, GPR155, HNRNPU, FN1, TGFBR1, FAM120B, ADH5, FRMD6, H2AZ1, TRMO, LAMTOR5, ILF3, EPHA4, COMMD10, RAD51, STX4, TMEM98, MALT1, POLR1H, SLC27A5, STIP1, INTS10, CUX1, PGGT1B, CLPTM1L, MT1M, MORC3, EFNA4, ZNF384, CHD1L, TFIP11, VPS26C, TMTC4, PPIA, SRSF1, STAM, SCAF11, SRF, COL18A1, HOXB5, NT5C1B-RDH14, MRPS30, AJUBA, SDCBP2, ING5, SUPT16H, CFAP418, TMEM41A, ARSB, DDX6, USP53, JUN, ERLIN1, YWHAE, CUL1, POSTN, UBR4, USP34, TWSG1, DHRS7B, PYM1, ALG13, NIPAL2, NECAP1, CDH4, LRIF1, PRDM6, BARX1, HACD2, EXT1, BTN2A1, MTCL3, SMAD2, NXF1, OXCT2, SMPDL3A, TMEM42, FAM86B1, ZYX, PHF10, NCKAP5L, FSTL3, AGO3, CCNB1, TP53I13, BIRC2, SETBP1, AMOTL2, ERCC6L2, RIN3, CCNQ, MMACHC, CCDC9, RAB32, RAB3IP, STX17, GPR107, SETD1A, NUTM2A, RBM33, DHCR24, PTGIS, WAC, IL1A, CCDC57, SIRPA, COQ10B, ATF1, SMAD4, ZNF428, DGKI, KCTD6, AKAP8L, ZNF800, EIF4A3, FKBP1A, GLS, LMO7, KPNB1, VPS28, CYP1B1, FNDC3A, TRAPPC1, ABTB2, RAP2C, CDK9, SPATA31H1, CPNE8, ARHGAP11A, SERPINH1, ABHD16B, ZNF513, POLRMT, ACVR2A, STAM2, SLC25A46, ZRANB2, ICE1, FSIP1, NSD2, ACTR8, METTL26, KDM6A, NIPBL, FOXN2, RCE1, DDX1, CKAP4, LYPLAL1, BST1, SLC26A4, TRIM59, FAM20C, C1orf35, CEND1, KIF16B, SUMO1, CDCP1, FTH1, SPIDR, ADM, SLFN11, EPG5, RAB7A, NYAP1, PXDC1, ZNF274, SLC25A24, SERTAD3, PTP4A1, PPM1L, RNF217, PRDM8, MICAL2, PSMD11, FHIP2A, TSC22D4, SRSF3, NAGPA, KLF7, ADAT1, LCOR, ITPR2, CDKN2A, MBNL3, ANXA11, SUPT5H, PATZ1, ZMYM2, MPDU1, PPP1R37, SNRPA1, CLPTM1, SPAG5, ZNF335, SPATA32, PRKD1, CLASP1, RFX5, HDGFL2, TET3, MTDH, CDK6, RCAN3, TRAF3IP2, RPLP0, B3GLCT, FNBP1, LOC728392, CRIM1, TDP1, CFAP20, RALBP1, RPS10-NUDT3, GTF2A1, SLBP, SEC24C, MET, TMEM250, ELK4, MAGI1, PKDREJ, BCL2L11, BMP4, SRP54, CDC42, SIM2, GATA6, FABP5, SHISA3, RNF24, GLI3, KCTD15, NES, LRP11, SRSF8, SPCS3, MMGT1, SLC66A2, GANAB, MLPH, GOLGB1, FBXW4, NOL10, EDRF1, RICTOR, ADO, FOXJ2, CMBL, PDCD6IP, PEX2, RNFT1, MICA, TSNAX, MAP2K7, TBX18, CNN3, CSNK1G3, MZF1, TMUB1, ISG15, ARID1A, CD109, KLHL9, FBXO11, RPL3, MTA3, PREP, BMPR1A, TRPM7, BACC1, PTP4A2, MB21D2, SIRT5, FAM111B, CEBPA, STING1, GTF3C5, SLC20A1, MYCL, BMPR2, RAP1GDS1, FZD7, DOCK7, POLG, HBS1L, GPR68, MED10, SPDYE1, BRWD3, TSLIG1, PPP1R12C, CEACAM8, SLC25A1, COPB2, CYLD, TNIK, IQUB, PGM1, OSBPL8, NUTM2B, IWS1, PARP8, ZNF512B, TBX5, CFLAR, KLHL7, DHRS4, PELP1, HIVEP2, ACTN1, AP1G2, HSPA4, KDSR, SERPINB8, KLHL17, ATG16L2, SMARCE1, ARRDC3, SCAF4, U2SURP, C11orf91, EIF3J, TSPAN5, ZNF213, THEM6, ERICH6, POFUT2, FBN1, MORC2, DARS1, SCRN1, TPK1, COL1A2, IRS2, PACS1, TBC1D8, ZNF749, CMPK2, SDR39U1, SUGT1, OSBP, ARF4, TIAL1, RPS20, DUSP5, ACVR1, NMI, NIN, PIGM, CTSC, EIF4ENIF1, SLC22A4, CEACAM1, TIPARP, FAM86B2, LYSMD3, CREB3L2, PTPN18, ZNF696, SLITRK5, DPP4, GMPPA, CITED2, SLC25A51, EXO5, CYB5R2, ZNF512, ZNF132, RPL37A, ZC3HAV1L, SEC24A, PPRC1, QSER1, UBE2J2, SMIM29, METTL17, WT1, TWF2, PRPSAP2, CS, RNF146, ZFR, SLC33A2, PELI2, RPS16, CDIPT, DORIP1, BFSP2, IMMT, CDC20, GALNT7, IL6, BUD13, HLA-B, STMN3, AASDH, TRIM25, UBE2D2, GATD3, AURKAIP1, PDSS2, CRYM, RPL29, ATP5MC3, F2RL1, MCL1, CCNI, TXN, LARP4B, PITHD1, MCUR1, MVP, NUPR1, FZD2, WDR55, TMEM240, LRRK1, PLXDC2, DYNC1H1, ZNF583, TIMM23, LRP12, PAPOLA, SLC4A11, PNN, TNFRSF12A, PPP1R21, WNT5A, MASP1, SSR1, SYNJ2, PHF13, HLX, DHX9, RPAP3, ZFHX4, GDPD5, AFF1, EXOSC6, KATNAL1, PCGF2, UFSP2, HOMER3, DRC8, TPRG1L, ASAH1, FST, HADH, FGFBP3, CDK13, FBXO30, RALA, LRRC8C, RRAGC, STOML2, ZFP69, AGPAT5, PLEKHA4, NOM1, RDH14, TOR3A, SLC35E1, PEX26, TARBP2, EBF1, KCMF1, UBE2S, ZNF584, COPS8, HNRNPD, ELAVL1, IFNAR1, CD46, RSL24D1, POGLUT3, TRHDE, MARCKS, ZBTB21, CDKN2B, VEGFC, UBXN8, PHLPP2, RBM12B, ADAMTSL4, PDLIM7, ZEB2, MLLT6, TBX2, PIK3R1, PXK, MID2, ZSCAN30, PPIG, TMEM147, ERAP2, OGG1, SCAMP3, GMPPB, ICE2, STARD7, SLC6A6, ACTR3, DUSP12, KLHL22, ELOVL2, SLC6A4, SEC63, ZC3H6, DIRAS3, SYNJ1, VPS33B, ADAM17, GABARAP, SLC35E2B, ACTR1B, PRXL2C, GGNBP2, TBCC, IFITM2, RPL10A, GOLGA4, SVIL, MID1IP1, EFHC1, SLC25A37, RCC1, ZHX1, INHBE, LEMD3, SRM, BRD2, TJP1, BCL7A, EXTL1, NSD3, PURA, FAAP100, TNPO2, PPM1K, AZIN1, STK24, GRK5, TRIM11, APEH, CEP135, RAP2A, TMEM87B, KAZALD1, PIGZ, ATE1, PNMA1, ZCCHC9, RUSF1, HPDL, TMSB4X, PHF23, CERK, IL32, CD2BP2, CNOT12, MAZ, GMPS, MYADM, SHB, CDC42SE2, FBXO24, ZNF181, RB1, REV3L, C10orf95, DEPDC1, ZNF222, RGS17, BTG3, RIPOR1, PHLDA3, LAYN, PEX39, TASOR, C9orf40, CYP51A1, TSPOAP1, H1-2, MAP3K20, TM6SF1, ZNF205, RRBP1, TSBP1, CD320, SLC26A6, INKA2, POMZP3, POLE3, CLDN14, DR1, MAD2L1, FAM151B, PABPC1, MPZL1, ZNF793, DVL2, NR2F2, KCTD12, AGAP3, KIF22, RAB40C, CCDC22, NAF1, WDR33, SMARCD1, TEAD1, PKD2L2, CBLB, NRBP1, SLC6A9, AMMECR1L, EEF1A1, BSN, DEFB130A, LOX, WEE2, UBASH3B, PSENEN, STPG3, NDUFS8, MAPK9, SUPT4H1, ZNF230, ENAH, ROR1, WASL, TMEM17, KCNS3, HEXIM1, PLEKHG4, SMAD3, RBM14, FHIP2B, UBL7, RAI14, ANXA5, MYO1B, SMIM13, ZBTB45, RSBN1L, PPP1R26, OTULIN, LRRC3, TET2, KCTD13, KCNMA1, CIB2, NUP50, ARLN, CKS2, RPL26L1, GMDS, EFNA5, RAB40A, DNM2, CAPRIN1, CAVIN3, TUBGCP3, NCEH1, FOXP1, PRTFDC1, DPYSL3, BBS10, SPRY2, DHX15, CLN8, CALCRL, MAP3K6, WDR35, ATP6AP1, COL5A1, ZNF691, TCF12, ZNF337, ZNF223, ZNF564, U2AF1, ZDHHC12, PROB1, CHRAC1, KBTBD6, USP17L1, CHSY1, SET, STIM2, TMED2, C5orf34, FBN2, DCPS, ZCCHC2, CUL4B, AFG2B, IGF2BP1, CD2AP, MAN2A1, COL6A2, ARPC5L, VPS11, UBTF, CDPF1, DYRK1B, CNOT2, CLCF1, SLC25A39, CEP43, PAGR1, BCDIN3D, UBE3A, PDK1, RAP2B, TRIO, ZBTB5, PTPN2, SLC25A13, ZNF236, GUCY1A2, ZNF480, CTDP1, TM9SF2, S100A4, MAGI2, RPL7, GNPNAT1, SCOC, RHOBTB3, RBM39, ADD3, PLD2, SUCLG2, RPS13, CBFB, CMTM6, TRIP11, HEXIM2, SLC16A1, CCDC93, CHCHD1, TOPORS, COL1A1, SH3GLB1, LYPD1, JUP, ATP10A, ISOC1, NDUFA6, ZNF706, DCBLD2, TRIM6-TRIM34, ODC1, RRAS, FURIN, VLDLR, LRRC1, SLC41A1, SETD7, MAP3K9, ZNF184, COA6, RHBDD1, CEP78, RNLS, ZNF260, TMEM220, TM9SF3, ORC2, NUBP1, ZNF302, CDK14, PNPLA4, INTS6L, IGFBP7, BAZ2B, SNX7, EIF4A2, ITPRIPL2, SPART, ABI2, FGF22, STXBP5, EMC9, ID2, TIMCC, ZNF763, ELAC2, ZNF703, HRCT1, CCBE1, TCAIM, LSS, SMYD2, ARHGAP5, IGF2BP3, MAPKAPK5, FSCN1, CAPRIN2, CBLL1, ZEB1, FBLIM1, MAP1B, MIER3, H2AC18, ZNF24, BPGM, MUL1, LZTR1, LNPEP, FOXC2, IL10RB, ZNF433, MYG1, GASK1B, PLEKHA2, PIK3IP1, TRIM6, PCDH18, SLC44A1, NR2C2, NDUFV2, PHKA2, NOTCH1, SCFD2, PMAIP1, FOXN3, MCUB, TOP1, RIPK2, PRKACB, CKAP2, ATP8B1, ARIH1, RFWD3, ADAMTS19, SLF2, TYW1B, XBP1, ATXN2, INO80D, MOCOS, ILRUN, B4GALT6, CASC3, TBC1D9, SEC23A, EPHA2, MYH9, CCL21, POLI, KCND2, DPH6, PRDM5, GPR88, SUDS3, PORCN, THOC5, CTCF, GNG12, CDK16, GPS2, PJA2, MEDAG, TP53BP2, KLF3, POC1B, MRPS16, BZW1, MAP3K4, TWIST1, FNDC10, GPC6, WNT9A, DPY30, ZNF777, PAQR9, SESN3, PPIC, PHF12, DEMA1, SPOPL, ARL2, PYGB, ZDHHC14, ANKRD42, PCIF1, LINGO2, TEAD3, GNA13, RUMY2, NTF3, ZBTB7A, FAM193B, MAN1A1, PDHB, NXNL2, AFTPH, TPD52L2, GTPBP4, PTTG1IP, FDFT1, RASSF8, TXNDC11, RHOT1, PCNX4, KCNAB3, MBOAT2, NCK1, C18orf32, BARD1, SRP72, PPP4R3A, ADORA2B, LONRF1, NAXD, JUND, SPATA31F1, GDPD2, TSKU, LRRC59, TMED4, NCOA2, TRIM37, ANKHD1, RAI1, VAMP4, ZSCAN22, REEP5, UXT, HNRNPA3, TFPI2, XRN2, IPPK, ENSA, HDAC4, CDKN2AIP, DIAPH3, TMEM255B, DHRS12, TMEM44, TMEM11, C11orf68, SOCS2, LPCAT4, TMEM107, PLEC, ADH1A, STAMBP, ARL4C, ZNF582, GCHFR, PTGER2, DOCK1, NFKBIA, UBLCP1, LRRC8D, LRRFIP2, MTFP1, BOLA1, BNIP3, PSMD5, PPT2, WAPL, HHEX, CTDSPL, ZNF195, RPL36AL, ARHGEF11, GATAD1, TMEM263, PIGB, CELSR1, PHLDA2, PRKCQ, INSIG1, CNNM3, ATXN7L3, PCM1, NDUFB2, IGF2BP2, PPP4R1, TMEM214, ZNF12, XKR6, IKZF2, HCCS, ITGAV, ZBED3, TMEM167B, TAB2, EMX2, CDC42BPB, RNF187, ALDOC, BNIP2, SCAND1, TM2D3, GPX3, RABL2B, NRIP1, DCAF8, ZMYM6, H1-10, FBXL17, PANK3, ATRN, WHAMM, NUP153, TMUB2, BLTP3B, PTHLH, UBA1, MRPS23, QSOX1, DPP3, RNF19A, THUMPD3, ZNF667, CHMP1B, C1orf198, CDK10, CSRP1, C6orf132, PSME4, TRERF1, ZNF707, CYP20A1, ALCAM, TBC1D23, RPL8, SLC38A4, NSMCE3, GLRX3, NXT1, FBXO33, ZNF785, NOTCH2, ZNF687, LYN, USP19, CHORDC1, SNTB1, ELMO2, SEMA4C, CELSR3, YES1, RGL2, PPP1R15B, ZNF592, SNAPC2, CPEB2, ITGB1, NPRL3, LETM1, CDK2AP2, LNPK, AGO2, VPS13B, AP1AR, OTUD6B, VIRMA, DCTPP1, INHBA, CHD9, ZC3H18, MICALL2, GPAT4, ASH2L, SPIN1, WASHC2C, H2AC19, EPS8L1, ADAMTS3, PLGRKT, ADGRA3, DGCR6L, INPP5K, GCFC2, UQCC4, CYP2D6, ARL6, TMC3, VPS36, ANKHD1-EIF4EBP3, SMG9, ADARB1, EPGN, CKMT2, ROGDI, ARID2, RPL6, CAPN15, H4C5, HSPB6, NOL11, S1PR1, MATN1, EDF1, EIF3A, PDCD2L, RTCA, SF1, D2HGDH, ENDOU, PPP1R14B, FERMT2, SIX5, ISL1, MYO1D, ACVR2B, PCSK5, SUV39H2, ARHGAP10, DDAH2, ZNF460, RNF141, RAB30, BCLAF1, CAB39, PSMG3, RPS27L, SF3B5, ABRACL, RAB11FIP3, INPP5E, LTBP2, HMGN3, HOXB2, SMAD1, RPS29, PYCR1, TMEM132A, CCDC85A, MYBL1, ZCCHC3, LIFR, HDAC11, ZBTB7B, CORO2B, ZBED5, ATP11A, MPDZ, RBM3, IRAK1, KHDC1, CNKSR3, LMCD1, ALOX12, COP1, ZNF594, SCN8A, S100A6, CACNB3, TRAPPC10, ZMYM5, PDE12, RAP1A, UGP2, GOLGA1, C15orf61, MTHFD1, ACTRT3, OXCT1, ARPC3, CLOCK, FXYD5, PRMT6, RNF138, CNOT6, IFFO1, KLF10, NDUFAF1, PYGO1, HENMT1, SACM1L, RAMP2, TGFB2, TCF7L1, SPIN2B, OSBPL11, SSBP1, ADGRA2, FANCD2, FBXL22, ATP2A2, PTMA, CROT, PGD, ASB1, B3GNT2, ELOVL5, TMEM259, HS3ST3B1, SLC35G2, WNK4, GORASP2, USP3, GNG5, ZNF446, FBXO5, CARD8, COASY, DSP, KIF23, MDC1, ZNF528, ARHGAP11B, ANKRD17, ZNF7, DICER1, NFXL1, CTTN, MICAL1, ZC3H3, IFT70A, NUDT19, DNAAF2, CBR3, ITPR1, CAMKK1, ENOX1, CSNK1A1, CERS5, CDC42EP2, PHGDH, DNAJA2, TMEM64, ECE1, KCNJ10, VPS35L, ZBTB2, CLEC14A, ZFAND3, DCK, CDADC1, TNKS2, RBM25, EOLA2, CABLES1, ANKFY1, SNAI2, TMEM237, MALL, TAF7, QRICH1, CDH6, DPH5, SMC2, MCPH1, PRKCA, STX18, MT1E, MANEA, ACAD9, NEXN, TRIM62, MXRA8, YAP1, FSTL1, GNB1L, FAM156B, SAV1, PPP2R5A, RIN1, NPTN, TAF12, BTF3, CRELD1, ZNF503, RPS10, FZD6, OXTR, FAM156A, NME6, PTPN14, RALGPS2, CDR2L, ASAH2B, HYOU1, IST1, RSKR, MYO10, SLC17A9, SNCA, MANF, SLC12A2, POC1B-GALNT4, SLC44A3, CENATAC, HTR1B, ZFY, WDR11, MXRA7, RNF4, NBPF1, SYDE2, IRF2BPL, SYT5, TUBB4B, ZNF284, FAAP20, NPY4R, PALS1, GOLGA8H, ZSCAN16, CAMTA1, KANSL1, ACOT7, LSM14A, TMEM231, NFKB1, TMEM129, PSMA5, DYRK1A, VSIG8, DSCC1, PUF60, LCORL, PRKAA1, SUMO3, ATP23, NACC2, SPDYC, JMJD8, CTHRC1, OPCML, LATS1, TMEM35B, PEX19, TMEM25, MIOS, HAND2, EID2, RPL4, SLC75A1, ZNF34, EPHA5, CREB1, F3, TCF25, MACROH2A1, ARHGAP12, DPAGT1, LMNB1, CCDC110, MAP2K5, LYRM2, LY6E, PPIH, STARD5, ASF1B, TSLIG2, SGMS1, TEX10, MYCBP, RTL10, GATAD2A, TUBB2A, DOCK5, H2AX, TIMP2, CNBP, PCDH7, DACT3, PGRMC2, PPP1R12A, NASP, ADAMTS5, ARFGEF1, RIOK2, THNSL2, ADAMTS1, ATF2, B4GALT1, UBE2Q2, ACBD5, TAPBPL, TDRKH, STK39, KCTD5, WDFY2, OTUD4, PTOV1, RYK, PLXNB2, RAVER1, HOXA2, GPX1, XYLT2, RPS7, FOXO1, RBP2, APCDD1L, HLA-C, ZNF2, PMEPA1, LRRC27, TMA16, SEPSECS, XRN1, PDIA3, IDH3A, SMC5, PRR7, YY1, R3HDM2, SGK1, TARS1, ZC3H10, KIFBP, OSBPL3, VCPIP1, UFL1, CCL19, SEC11A, GPC1, ARF1, GSTA4, NAPA, STARD4, SP3, S100A3, PNISR, GJA9, MAGOH, ETAA1, TPT1, PARD3, NELFB, KAT8, EIF2AK3, MICB, PTPN12, FTL, GALNT4, PRR15, HPS1, DDX56, CAP1, FBXL2, ARSJ, RNF135, ICMT, ARID1B, TPBG, DENND3, FLRT2, ERGIC2, LIN9, SLC12A9, CIPC, SELENOO, POLE4, TLE1, PELO, RAB6A, STK35, BIN1, SLC24A3, TRIM17, TNFRSF10A, FJX1, IFITM1, CAPN10, ANP32B, NSMCE4A, PFKP, TRIT1, KDM3B, ST3GAL6, FRAS1, NOP56, MGAT1, TOP6BL, HECW2, ATAD2B, TRMT61A, NENF, SLC38A1, FIBIN, QPCT, WEE1, USP17L4, HSDL2, THY1, CEP350, NDUFB6, IMPDH2, CHCHD5, LSM8, ADAM12, KATNB1, FMN2, ZNF567, PCOLCE, SUCO, FABP2, ACSL4, GNB5, MICU3, TMSB10, ADAMTSL1, HHIP, RPP25, LZTS3, SPIN2A, ZFAND2A, PDZRN3, PPFIBP2, TICAM2, ARHGEF2, APBA1, ZNF32, FOSL1, STT3A, ANKRD12, GAS6, SSU72, UBA6, PWWP2B, GOSR2, RWDD1, RPP40, ITGA1, SAP30L, TMEM115, PRRT3, WDFY3, UGDH, CTNNB1, ZBTB22, NR2F1, SLC4A7, GATD1, BBS12, RAD23B, LMAN1, TMEM200B, ZNF518B, CD27, VRK2, SMAD7, ATP6V0D1, SPINDOC, YTHDF2, SAMD12, LAMC1, GAS1, GLI1, NT5C1B, MIDEAS, FGGY, FIGNL1, DCN, SETD2, PNPLA3, ZNF224, NAMPT, ARL1, ABCC4, ANKLE2, HRAS, TTC23L, PNPLA6, DLGAP5, ASCC3, VPS53, ESYT1, H4C11, LBX2, TOMM22, MINPP1, AHNAK, IRS1, IGF2R, RAB33B, MBTPS1, CCNL1, RPS19BP1, CNPY3, SAT1, PIGS, SPTAN1, RPL10, HOXA1, PDCD6, CTBP1, FAM204A, MEIS1, DMTF1, CERS6, SLC30A1, GPHN, YIF1A, SBF2, URM1, TOPBP1, MED26, EPM2A, S100A10, DDX11, DRC5, NAB1, DOK3, RPL24, PTGS2, RB1CC1, ARGLU1, CCDC28B, INTS6, FEM1B, PPIB, CDH2, ZC3H15, SLC39A13, STARD10, FLI1, TNRC18, SEPHS2, CHUK, HECA, VAPA, TLCD3A, MAP6, HLA-A, ING2, ZNF773, MAP4K2, IFITM3, KDM7A, EMID1, RAB2A, DAP, TBC1D22A, ACOT2, KLHL11, NFYB, NDUFA7, NFE2L1, MTMR9, OSGIN2, CCN2, RUFY3, MAPK14, ZMYND11, RSPH3, SEMA3B, VAMP1, RALY, MORF4L2, ARMC5, JARID2, PSMB8, MMP16, CBS, ANP32A, CACNA1C, PLCG1, FAHD2A, RFC2, ZNF419, ARL5B, ANKRD52, PGLS, FLOT1, UBC, CXCL17, TGFB1I1, EXOSC2, SLC9B2, IL11, MTHFD1L, SLC8A2, SLC30A9, PEBP1, CDK5RAP1, ZBTB10, RPS8, CD164, BCL10, LCMT1, CEBPB, PCDH10, RBM15, ZNF79, CSNK1D, RBM4B, SFT2D2, MVD, EDEM1, MAD1L1, E2F3, DAZAP1, NSMCE1, USP2, RPIA, CCDC83, UBXN2A, RNASEK, AEBP2, ZKSCAN2, FCHO2, TTC36, SETD5, PNPLA7, BRMS1L, PKD2, GAN, MTA1, ELK1, ZNF573, CFAP90, PDCD4, NUP85, DUSP6, NQO1, ZNF248, NFAT5, COA3, OTUD5, NEGR1, ZWINT, CYSRT1, SERBP1, NUP42, NAPRT, KTN1, MOCS2, IL15, ARPC2, SYT15, RBM14-RBM4, DACH1, TMEM171, ZNF623, RFK, SLC30A6, DSC3, EIF1B, RNF32, ST3GAL1, P4HTM, YPEL3, ZC3H13, USF2, FLNC, ZNF804A, RAB11FIP5, RAB5C, SYF2, ARID3A, ETFBKMT, SOX12, CHST2, SHC3, OSER1, TWIST2, MOSMO, PTK7, HS3ST5, ADAM15, RBPJ, RBM26, NID2, MRPL17, ENTPD4, NPHP3, TIMM13, EIF4G3, HSPB1, SLC17A5, TEDC2, PIGK, SMAD5, DKK1, VAPB, EEF1AKMT1, ZNF470, RASD1, TSPAN31, STX11, FOXJ3, ARMCX3, ZNF606, SNX29, LPP, EIF2B5, BDNF, BORCS5, WDR90, TMEM165, DNAJB6, RNASEH2B, GNAI3, TCEAL9, SPRYD7, KLF9, DPY19L3, RBMS3, CCDC15, LIN37, ZNF529, PRRT2, SLC25A38, HOXA3
Column: 13073_2016_285_MOESM12_ESM.xls-sheet-Supplemental_Table_S11_Expression_levels_of_lncRNAs_and_their_divergent_paired_coding_genes_in_HSC_myofibroblasts

Genes (475): DDX49, TAF9, KTI12, DNAJC27, ATP5F1A, ERBB4, MKKS, APRT, SF3B6, MAPK15, SRPRA, CLPP, HSP90B1, SQLE, DCLK1, UBE2J1, MARK1, KIF27, KIFC2, TTL, NTRK2, ATP1A2, TK1, IDH2, HSPA14, SDHA, IGF2BP3, FASTKD2, PLK1, PRKD2, DHFR, EIF3B, WEE2, MASTL, WARS1, MTHFD1, PARP1, KIF23, DGKB, CLPX, GNL3L, DUS2, ZNG1B, ADCY2, RAB6C, HNRNPF, PRKDC, STARD9, CDK3, GNAZ, DLD, HADHA, KIF20A, TARS1, GFM1, DHX36, NELL1, FANCM, OLA1, NNT, UBE2L3, SLC27A1, FASTKD1, ACVR1C, RIOK2, CARS1, IDH1, NTRK3, YARS2, YARS1, POMK, TTF2, CDK12, PSMC2, MAPK1, DARS2, MAPK9, UBE2E1, NEK2, KIF4A, PKMYT1, RPS6KB2, DDX19A, CUL9, KIF11, UBE2D3, KIF14, DAZAP1, MCM7, ATAD3A, FASTKD5, RBM8A, GNAT2, DDX4, EWSR1, GTPBP8, IRAK1, GRSF1, TRAF7, RUVBL2, GK, GFM2, EARS2, TOP2A, DNAH17, DYRK2, ACLY, DNAH12, PLK4, UBE2QL1, NKIRAS2, MCM3, RBM7, TUBA1B, SIK3, XRCC2, ATP13A1, DNAH7, EIF5, DDX23, LIG3, RAP1B, THRAP3, TRPM6, PRKAR2A, PSMC3, ME3, MARS2, NXF1, IARS1, MCM8, ARF4, GTPBP10, RAD54L2, PIF1, UHMK1, RP2, MAPKAPK5, SEPHS1, HSPD1, MDH1, TRPC4AP, KIF25, ERCC6L, HFM1, SMARCAD1, CELF6, ATAD5, ERO1A, FARSB, KIFC1, FASTKD4, DUS4L, GNL2, UBE2C, ZCRB1, ATP9B, GCK, UBA1, TEX14, PSMC1, DNAH1, ATP13A3, UBE2N, HNRNPAB, LONP2, FCSK, BMPR1B, TOR1A, CSTF2, HSPA4, EPHA6, PAICS, MARF1, MCM2, NME3, PIK3R4, ERN1, DDX21, RBM4, GSS, POLR2D, UBE2T, MCM5, NARS1, AIFM1, CRCP, POLQ, CDK8, NME5, OXSR1, RECQL4, GSR, GNAI3, PGD, KIF5C, TP53RK, AARS1, DHX15, TOR1B, ABCE1, RPS6KA3, CLP1, TCP1, SNRPB2, TWF2, RRM1, ATAD1, UBE2G1, ARL5A, GTPBP2, RIPK2, HSPA9, KIF18B, MTIF2, ATP5F1B, ETFA, MTPAP, DDX51, CSNK1A1, EFTUD2, RAP2B, RASD2, RRAS2, FIGNL1, MAP2K5, EPHA7, PSMC5, BUB1, PANK3, KIF22, RAN, NUBP1, IDH3B, TXNRD1, D2HGDH, BRSK2, SRR, TRIB3, MYO15A, CLPB, PSMC6, NDUFS2, RAD54L, MYO19, SRPK1, CDK20, LARS2, ATAD3C, DRC11, EPRS1, ADK, MAST3, CCT2, SMC4, HASPIN, HSD17B10, LONP1, TUFM, NRAS, GTF2F2, RFC3, RUVBL1, TRNAU1AP, NME6, RARS1, BRAF, ANKK1, HDGF, PDK1, MAP3K12, NMNAT1, DNM3, CDKL2, TUBG2, NOS2, ACTL6A, RBM28, GMPPB, KIF20B, CDK1, OPA1, H1-7, ASCC3, MAP2K1, RABL2B, GET3, DARS1, MAPK6, MAPK10, SNRK, CHUK, TTK, GRHPR, NEXMIF, CKB, FAM114A2, BAZ1B, GRK1, AGPS, KIF15, GSK3B, ACSL3, HYOU1, G3BP2, GPN2, SMC6, RPS6KC1, AURKA, AFG3L2, SUCLA2, MTREX, HBS1L, CDK7, ITPKB, XRCC5, MRPL39, DNAH9, ATP1A4, RABL2A, PBK, MKI67, MCM6, RAB8A, CCT8, MELK, SCYL2, HSPE1, PRKAG1, GUF1, EIF2AK1, VCP, ERAS, EIF4A3, VRK2, MOCS3, TYMS, GPN3, DNM1L, RBM6, RAD51, YES1, ACTR3, EIF2AK4, GMPS, DHX8, KIF18A, SMC2, CCT7, RIT1, HSP90AB1, ABCF1, RAB9B, NAIP, TOP3A, TRIP13, RFC2, TUBG1, ATAD2, CSNK1A1L, GAPDH, RALY, LSG1, HSPA5, CCT3, EIF2AK2, PFAS, NCBP2, PIK3C3, ACACA, IDE, PNCK, ATP8B3, TUBA1C, DTYMK, DRG1, GRPEL1, AFG1L, SLC30A9, MYH7B, DCTPP1, PCCB, TXNDC12, YME1L1, TPX2, QRSL1, STKLD1, DDX28, CCT6A, DNAH6, AK2, CDC6, CDK9, G3BP1, HNRNPL, CCT5, DCLK2, PTBP2, ALDH18A1, MFN1, CHEK1, GSPT1, DDX1, RBM11, SRPRB, GART, CCT4, NDUFV2, GTPBP4, GMPPA, NDUFA13, DDX52, CDK6, RND2, EIF4A1, BRIP1, EIF4H, GRK4, MAPKAPK3, BUB1B, CHEK2, IKBKE, ABCB10, DYNC2H1, ERAL1, P2RX7, CSNK2A1, ZNG1A, RAD51C, UBE2D1, SMC1A, EIF2B2, DGKG, MCM4, TNRC6C, CDK10, ARL5B, AURKB, UBA3, PARS2, CNGA4, ARF1, CDK11A, CLCN3, SEPHS2, AGAP3, CRY2, IDH3A, FLAD1, HMGCR, GPN1, UBE2K, ANKRD17, MSH3, DHX33, CDC42, ACSL4, CAMK2A, ILF2, PGK1, ABCF2, UBE2Z, RBM15, TUBB, KIF2C, ATP2C1, RBM18, VDAC3, CENPE, DDX19B, HELLS, NRBP1, KARS1, RAB40B, KATNAL2
Column: 13073_2016_285_MOESM11_ESM.xls-Pairs_nucl_binding_Cluster_I-Supplemental_Table_S10_Co-expression_pairs_and_gene_lists_of_major_functional_modules_in_cluster_I_II_and_IV_respectively

Genes (31): MGP, AKAP8, HOXA11, STAT6, HOXD3, AMD1, HOXB7, HOXD4, IL4R, HOXB6, HOXA9, HOXA4, PIEZO1, HOXB8, DISP1, HOXB3, HOXB2, HOXB4, HOXA7, HOXA3, KLF10, HOXA6, HOXA2, HOXB5, RNF135, HOXA5, ADGRG4, SMIM45, PEX5L, HOXD8, HOXA10
Column: 13073_2016_285_MOESM11_ESM.xls-Pairs_transc_factors_Cluster_IV-Supplemental_Table_S10_Co-expression_pairs_and_gene_lists_of_major_functional_modules_in_cluster_I_II_and_IV_respectively

Paper: PMC4804564
